Paper: PMC7619432
Source: Rummagene, which extracts columns of genes from supplementary tables. Genes are given as human symbols even where the study used another organism, and not in the table's order.

Column: EMS217956-supplement-Supplemental_information.pdf-14-Unnamed_5
Genes (6): FUT1, MT-CYB, MT-ND4, MT-ND4L, MT-ND5, TBXT
